Paper: PMC5734774
Source: Rummagene, which extracts columns of genes from supplementary tables. Genes are given as human symbols even where the study used another organism, and not in the table's order.

Column: pone.0189489.s004.docx-0-Unnamed_0
Caption: linking these genes to cardiomyopathy has been published previously [17] (for gene list see **S3 Table**)  Illumina myopathy panel 46 gene list.(DOCX)  Click here for additional data file
Genes (44): ABCC9, ACTC1, ACTN2, ANKRD1, CASQ2, CAV3, CRYAB, CSRP3, CTF1, DES, DSC2, DSG2, DSP, DTNA, EMD, FHL2, GLA, JUP, LAMA4, LAMP2, LDB3, LMNA, MYH6, MYH7, MYL2, MYL3, MYLK2, MYOZ2, NEXN, PKP2, PLN, PRKAG2, RBM20, RYR2, SGCD, TCAP, TMEM43, TNNC1, TNNI3, TNNT2, TPM1, TTN, TTR, VCL

Column: pone.0189489.s009.docx-0-Gene
Caption: allele frequency ≤0.0005 was found in cardiomyopathy genes listed in HGMD (n = 156, **S8 Table**)  Genes listed in HGMD when using the search term `cardiomyopathy`.(DOCX)  Click here for additional data file
Genes (148): AARS2, ABCC9, ACTA1, ACTC1, ACTN2, ADH5, ADORA1, ADORA3, ADRA2B, AGK, AKAP9, ALDH3A2, ALMS1, ANKRD1, ARFGEF2, BAG3, BMP10, BRAF, C5, CACNA1C, CACNA2D4, CACNG1, CADPS, CALM3, CALR3, CASQ2, CAV3, CAVIN4, CHRM2, COA5, COA6, COX15, CRYAB, CSRP3, CTF1, CTNNA3, DES, DMD, DNAJC19, DOLK, DSC2, DSG2, DSP, ELAC2, ELN, EMD, EPHA4, FHL1, FHOD3, FKTN, FLNC, FLT1, FOXD4, FXN, GATA4, GATA5, GATA6, GATAD1, GLA, GTPBP3, HADHB, HCN4, HSPB7, ILK, INS-IGF2, ISL1, JPH2, JUP, KCNQ1, KLF10, LAMA2, LAMA4, LAMP2, LDB3, LMNA, LRRC10, MAP2K2, MIB1, MRPL3, MRPL44, MTO1, MYH6, MYH7, MYH7B, MYL2, MYL3, MYLK2, MYO6, MYOM1, MYOZ2, MYPN, NCOA6, NDUFAF1, NDUFB11, NEBL, NEXN, NKX2-5, NPPA, OBSCN, PDLIM3, PKP2, PLN, POLG, PRDM16, PRKAG2, PRKCA, PSEN1, RAF1, RANGRF, RBCK1, RBM20, RYR2, SCN5A, SGCA, SGCD, SGCG, SLC25A3, SLC25A4, SOS1, SPEG, SRI, SYNE1, SYNM, TAX1BP3, TBX20, TBX5, TCAP, TCF21, TGFB3, TMEM43, TMEM70, TMPO, TNNC1, TNNI3, TNNI3K, TNNT2, TOR1AIP1, TPM1, TRIM54, TRIM55, TRIM63, TSFM, TTN, TTR, TXNRD2, VCL, VPS13A, XDH

Column: pone.0189489.s007.docx-0-1; pone.0189489.s006.docx-0-Unnamed_0; pone.0189489.s006.docx-0-Affected_gene
Caption: context with a disease. We evaluated the pathogenic evidence of all variants (S5 and **S6**)  Considered criteria for variant classification according to ACMG guidelines.(DOCX)  Click here for additional data file
Genes (20): CRYAB, DES, DSC2, DSP, LAMA4, LMNA, MYH6, MYH7, MYL2, MYL3, NEXN, PKP2, PLN, PRKAG2, RBM20, RYR2, TNNC1, TNNI3, TNNT2, TTN
